Paper: PMC10102592
Source: Rummagene, which extracts columns of genes from supplementary tables. Genes are given as human symbols even where the study used another organism, and not in the table's order.

Column: Table_5.xlsx-1_The_number_of_kinase-IDC
Caption: Click here for additional data file
Genes (93): CDK4, CDC7, CDK2, HIPK2, ROCK1, MTOR, PRKDC, PRKCI, PRKCZ, PRKCQ, PRKCA, CHEK2, MAPK11, PKM, PRKCE, PRKACA, CDK7, TESK1, RET, PRKCB, PRKG2, CAMK2D, MAPK8, AURKB, CHEK1, PRKG1, PAK1, PDK2, LIMK2, PAK4, PRKAA2, LATS2, UHMK1, PDK4, MAPK9, DYRK1B, MAPK13, NUAK1, STK38L, PDPK1, CAMK1, PRKAA1, BRAF, ATR, RPS6KB2, CDK16, GSK3B, RPS6KB1, RPS6KA1, CDK9, SGK1, PRKCD, LIMK1, CAMK2B, LATS1, PIM3, FER, RAF1, AKT2, PDK3, AKT1, JAK2, RPS6KA3, MAP3K2, CSNK2A1, NEK6, MOS, MAPK14, MAP2K1, STK25, CAMK4, CDK1, CSNK2B, STK38, MAPK7, MAPK3, AKT3, PRKD1, NLK, ARAF, MAPK1, PLK1, DYRK1A, CDK5, CAMK2A, STK3, MAPKAPK2, IRAK1, MKNK2, ATM, PIM1, DYRK2, ALK

Column: Table_5.xlsx-1_The_number_of_kinase-ILC
Caption: Click here for additional data file
Genes (131): STK3, SRC, STK25, CDK6, CAMK2D, NEK9, CDK16, PRKCE, PRKACA, PRKD3, FGR, CDK19, PAK4, PRKCD, CDC7, RPS6KA1, NLK, MAPKAPK2, NUAK1, CDK3, CDK1, PLK3, SRPK1, DYRK1A, CDK2, CHUK, MOS, MAPK9, HIPK2, MAPK11, PRKG2, IRAK1, PRKCZ, PRKG1, CAMK1G, MAP3K7, CAMK2B, PNCK, UHMK1, WNK2, CDK7, MKNK2, CDK4, ALK, CAMK4, ATM, PIM2, PRKDC, PRKCA, PAK1, PRKCH, MAPK7, STK38, WNK1, PRKCQ, MAPK14, RAF1, PKM, CSNK2A1, AKT2, MAPK13, PRKAA1, SGK1, AURKA, MAPK8, FER, MAP2K2, STK38L, PRKCI, PRKD1, RPS6KA3, PTK6, AURKB, LATS1, CAMK1, NEK2, ABL1, MAPK15, LATS2, MKNK1, PDK2, ULK1, MARK2, PDK3, MAPK3, MET, RPS6KB2, CHEK1, NEK6, CHEK2, CILK1, MAP3K8, MTOR, MAP3K2, PLK1, PRKAA2, MAPK1, HCK, CDK5, ATR, DYRK3, TBK1, PDK4, BMX, MAP2K1, PTK2, BRAF, CLK1, RET, DYRK1B, CAMK2A, ROCK1, ARAF, AKT1, ROCK2, CDK9, RPS6KA5, RPS6KB1, PBK, GSK3B, DAPK1, PDPK1, JAK2, AKT3, PAK2, MAPK6, VRK1, PRKCB, DYRK2, PIM3, PIM1

Column: Table_5.xlsx-2_The_group_of_kinase-Gene_Symbol; Table_5.xlsx-4_Overview_of_phosphorylation-Gene_Symbol
Caption: Click here for additional data file
Genes (138): FER, PRKCZ, SRC, CAMK1, DYRK1A, MOS, ULK1, ALK, CSNK2A1, DYRK1B, RPS6KA5, RAF1, CDC7, CDK3, LIMK1, PRKCD, MAPK11, HIPK2, TESK1, MAPK15, AKT1, SGK1, PRKCI, ROCK2, CDK4, WNK1, PAK2, SULT1E1, STK38L, PRKCH, MAP2K1, PBK, PIM3, ARAF, MAPK8, RET, WNK2, RPS6KA3, PNCK, MAPK14, MAP3K8, PRKCE, LATS1, BRAF, LATS2, MET, PTK6, ROCK1, MAP2K2, STK3, BMX, ABL1, CILK1, MAPK6, PDK2, CDK2, AURKB, UHMK1, MAP3K7, PRKAA2, RPS6KB2, MTOR, PAK1, CDK7, PDPK1, MAPK1, LIMK2, PRKAA1, MKNK2, PLK1, STK38, CAMK2B, DYRK2, NUAK1, PRKG1, AKT3, CAMK2D, GSK3B, NEK6, CDK16, CHEK2, PLK3, AURKA, JAK2, MAPK13, ATM, HCK, DAPK1, CDK5, MAPK3, CDK6, PRKCB, CAMK2G, SRPK1, MAP3K2, TKT, MARK2, CHUK, NEK2, PAK4, CDK1, ATR, IRAK1, RPS6KB1, MAPKAPK2, PRKD1, CAMK2A, STK25, PRKCQ, CLK1, CHEK1, PTK2, AKT2, MKNK1, PDK4, PIM1, PIM2, PRKCA, MAPK9, NLK, TXK, MAPK7, CDK19, PRKG2, NEK9, VRK1, DYRK3, PDK3, CAMK4, PRKACA, PRKDC, CAMK1G, CDK9, FGR, PRKD3, RPS6KA1, PDK1, TBK1

Column: Table_5.xlsx-2_The_group_of_kinase-Protein_Name; Table_5.xlsx-4_Overview_of_phosphorylation-Protein_Name
Caption: Click here for additional data file
Genes (89): NEK6, NLK, ALK, AURKA, JAK2, RAF1, MET, GSK3B, SLC12A7, AKT2, PAK2, PIM1, CDK3, PAK4, ROCK1, PTK6, HIPK2, DYRK3, CDC7, CDK2, TBK1, FER, CDK6, PRKDC, LATS2, FGR, CILK1, TESK1, CDK16, CDK19, PTK2, MARK2, STK25, MKNK2, MKNK1, WNK1, NEK2, PDK4, VRK1, ABL1, STK3, PLK1, AURKB, SRPK1, CDK4, PDK3, CHEK1, PDK2, SGK1, DAPK1, IRAK1, PDPK1, SRC, WNK2, PICK1, LIMK1, PBK, CDK1, MTOR, PAK1, MOS, ATM, STK38, ROCK2, BRAF, ARAF, PIM2, LIMK2, CHUK, PLK3, CDK7, CDK9, AKT3, RET, UHMK1, CDK5, CHEK2, AKT1, HCK, PIM3, ATR, MAPK1, CLK1, NUAK1, LATS1, ULK1, DYRK2, NEK9, BMX

Column: Table_5.xlsx-3_KSEA-IDC
Caption: Click here for additional data file
Genes (93): PDK2, PIM3, MAP3K2, LATS2, PRKG1, MTOR, PRKAA2, ATM, STK3, MAPK3, PAK1, PRKD1, PRKCZ, AKT2, FER, STK38, RET, NEK6, CAMK2D, PAK4, NLK, JAK2, RAF1, HIPK2, STK25, DYRK1B, PDK1, STK38L, CSNK2B, MAPK11, CDK5, PRKCE, AKT3, CDK7, CAMK2A, MAP2K1, PRKCA, TESK1, ALK, IRAK1, CSNK2A1, CDK16, GSK3B, MAPK13, AKT1, CDK1, MAPKAPK2, MOS, PKM, CAMK4, NUAK1, SGK1, MAPK1, LIMK2, RPS6KA3, ATR, CDC7, PRKCI, PRKAA1, CHEK1, DYRK1A, RPS6KA1, PRKCQ, CDK4, PRKCD, RPS6KB2, ARAF, PDK3, CAMK2B, AURKB, MAPK14, PDK4, PRKCB, RPS6KB1, PRKACA, MAPK9, UHMK1, PRKDC, LIMK1, CDK9, ROCK1, CHEK2, DYRK2, MKNK2, CAMK1, MAPK8, CDK2, PRKG2, LATS1, BRAF, PLK1, MAPK7, PIM1

Column: Table_5.xlsx-3_KSEA-ILC
Caption: Click here for additional data file
Genes (131): CDK16, PLK3, MAPK6, ATM, ABL1, PRKCI, STK3, DYRK3, MET, CLK1, CDK5, UHMK1, TBK1, MAPK9, PDK4, MAPK8, DYRK1B, CDK4, PRKCB, LATS1, MAPK14, PRKG1, WNK2, AKT2, PRKAA1, CDK2, STK38L, CAMK2B, NEK6, RPS6KA5, MAP2K2, PRKDC, PLK1, PIM3, PBK, MAPK11, PAK4, MKNK2, CILK1, NUAK1, MTOR, STK25, MAP3K8, RPS6KA1, PDK2, CDK19, DAPK1, CDK6, PRKCE, HIPK2, PDK1, CHUK, NEK9, CHEK1, FER, CAMK1G, AKT1, CAMK2A, RET, PAK1, CDK7, PAK2, CDK3, PRKCZ, PRKG2, AKT3, PRKCQ, PRKACA, MKNK1, MAPK15, IRAK1, NLK, MAPKAPK2, JAK2, FGR, VRK1, RPS6KB1, PRKCH, MAPK1, RPS6KB2, PRKD3, SRPK1, PIM2, HCK, BRAF, ARAF, PTK2, CHEK2, CAMK1, WNK1, DYRK1A, ALK, ATR, SGK1, MOS, PKM, STK38, CDK1, PDK3, CAMK2D, BMX, PRKCD, ROCK1, LATS2, ROCK2, RAF1, CSNK2A1, PRKCA, ULK1, CAMK4, NEK2, PTK6, MAP2K1, CDK9, MAPK3, PIM1, PNCK, PRKD1, MAPK13, PRKAA2, AURKA, CDC7, MARK2, MAPK7, GSK3B, MAP3K7, SRC, DYRK2, MAP3K2, AURKB, RPS6KA3

Column: Table_5.xlsx-4_Overview_of_phosphorylation-Protein_Name_1
Caption: Click here for additional data file
Genes (93): MET, CDK5, PBK, CLK1, HCK, CDK3, CDK9, ARAF, CHUK, IRAK1, PRKDC, CAMK2G, BMX, STK25, MKNK1, LATS2, CDK7, ABL1, CDK2, PLK1, TESK1, CHEK2, AURKB, RET, ATR, AURKA, ULK1, PTK2, MARK2, NEK2, NLK, TKT, MOS, TXK, NEK9, PAK2, DAPK1, STK38, PAK4, LATS1, PIM2, NUAK1, PIM1, LIMK2, HIPK2, WNK1, ALK, SGK1, PAK1, STK3, BRAF, WNK2, CILK1, AKT3, MKNK2, RAF1, PIM3, VRK1, LIMK1, FGR, AKT2, SRC, PICK1, NEK6, PDPK1, PDK2, FER, MTOR, CHEK1, PTK6, PDK3, CDK6, SRPK1, PDK4, TBK1, DYRK3, ATM, ROCK1, SULT1E1, SLC12A7, CDK19, CDC7, DYRK2, GSK3B, MAPK1, PLK3, CDK16, AKT1, JAK2, CDK4, CDK1, UHMK1, ROCK2
